Paper: PMC6555970 (part 2 of 2)
Source: Rummagene, which extracts columns of genes from supplementary tables. Genes are given as human symbols even where the study used another organism, and not in the table's order.

Column: 40246_2019_210_MOESM1_ESM.xlsx-LF_genes_R_genes-Common_genes_in_all_R_species_not_found_in_common_genes_of_LF_species
Caption: common genes were compared. This was performed through the “unique values” function of Excel 20**1**  Table S1.Pathway analysis by PANTHER (XLSX 137 kb)
Genes (2260): MED4, SLC13A4, RLBP1, HOXA5, HLX, ARAP2, RSPO2, BBOX1, HNF4A, TSPAN33, SEC24C, CCNG1, PCSK7, RBM24, AFF3, PIK3R2, CNOT6, LCK, PARPBP, NAA35, CACFD1, FEV, HS3ST1, NPNT, SEPHS1, MEF2A, PICK1, RNPS1, SF3B4, KLHL42, IFT22, GALC, SLC45A3, ATP6V1D, KCNK2, TTLL7, USP24, EIF3G, MYOG, SEZ6, WDTC1, AHDC1, USP15, TMEM268, G3BP2, NFKBIE, SPATA18, TUBGCP2, ARHGAP42, NUP210, CNKSR3, ARL1, ATG5, BOC, FGF7, POLDIP3, MSRB2, TM7SF3, ASB7, SNX33, PPM1A, AMFR, NEMF, HACD4, PRDM4, VPS36, ZBTB35, TDP1, KDM3B, MEX3A, SRGAP1, KIAA0825, NCBP1, KLHL41, CFAP44, MKX, LUM, RAD54L, YAE1, PMS2, DRAM1, OSR2, NSUN2, TBC1D31, CFAP298, TVP23A, FEM1C, SH2D5, DPAGT1, APMAP, SMOX, PITPNC1, WDR82, FANCD2, POLR1C, SLC30A6, DIABLO, PRDM6, CWC22, ATF2, GLI1, GATA3, PTPN11, ABRACL, STRIP1, IVNS1ABP, UMPS, OTUD7B, FNBP4, BAZ1B, ADCYAP1, SLC6A20, PTGS2, YIPF5, ABL1, SANBR, TIMMDC1, CCDC102A, TIMM10, MRAP2, MFSD1, THG1L, SERTAD2, FOXP1, RSPH1, LMO3, IL1RAPL1, CIRSR, EPM2A, SMC5, R3HDM2, CLP1, PARN, TRAM2, RWDD4, PSIP1, GCG, ANXA4, PRSS12, APBB2, SIGMAR1, PIGP, SAXO6, TPM1, TDRD1, DNER, EPHA4, ASB4, TIE1, NUP58, KLHL30, PPWD1, KIF27, TAOK3, EEF1E1, CENPF, PAN2, ETNPPL, GAB2, LRRC10, SKP1, TBC1D20, OTOGL, VPS50, INTS12, FRMD6, TBC1D13, CDKN1B, EEIG2, PPP3CA, FABP6, NDRG3, MYC, CFAP97, SLC33A1, CPS1, PCYOX1, RABGGTB, TMTC2, PTTG1, ARHGAP10, VPS29, ZNF652, DDAH1, CNIH1, HSPD1, PHEX, NSUN5, PUS3, GHRH, CLNS1A, UMODL1, SLX4IP, SERPINI1, PWP1, BATF, MAGI1, PANX3, SUFU, TLK1, RAB11FIP3, SERGEF, FEN1, MSL1, LSM1, AP1G1, ACSL5, SCOC, EVI5, FDPS, MRPL24, POLR3D, NPRL2, S1PR2, CHST2, CEP128, USP39, CHDH, WHAMM, RAB9A, TMX2, KPNA4, IFT25, GPAM, MSX1, FBXW2, GRXCR2, UCHL1, HEMK1, DROSHA, EIF1AX, SHC4, PGBD5, WSCD2, CRIPT, SGMS2, GEN1, POLG, SH3RF3, RAI1, TMEM98, NPY, SMIM13, CHRNA1, MPP7, USP13, KLHL14, SWI5, SPHK1, LHPP, WFIKKN1, PRKAA2, INPP5B, DEXI, MRPS35, MBOAT1, SCFD1, PDLIM1, BMP2, C1QBP, DDR2, DBNDD1, CPXM2, HLF, NTN4, MEAF6, SIRT5, DHH, ST8SIA1, UBE3B, PROX1, TOP2B, TCF21, MST1R, PLEKHD1, MUSK, IBA57, CIRBP, ATOSB, MRPS5, MTBP, EIF3K, TMED6, FEZF2, PCSK1, JAM2, CADM2, SECISBP2, GATA4, CLEC16A, SPRY4, AGBL5, HAAO, KIF3B, GCAT, TRA2A, SMCHD1, STK3, CAAP1, ME2, PUM1, PLCB2, PPIL2, FAM171A1, NPL, CCDC13, SNX24, GPN2, PTRH1, SLAIN2, MMP2, UBTD2, GSTCD, MRPL39, SUPT20H, DHX33, SEPSECS, DPYS, LNX1, PFKFB3, MRPL16, SLC25A33, SMIM15, PODN, THBS2, SLC60A2, GPATCH3, HMG20A, PDE8B, SBSPON, PDK1, HNRNPK, SLC29A3, ASIC4, SHH, POC1A, KLHL5, FAXC, PRPF19, DAPL1, ATF3, TMEM267, HMGA1, GCK, ANXA1, HPDL, PIK3R4, MYBL2, LHX5, TM2D1, TAF12, RAB11FIP2, GUCA1B, SSB, MLX, PDE7B, DERL2, TMEM9, PDGFC, ZFP36L1, NDUFA12, DNAAF11, NECAP2, ERGIC3, HAX1, HOXD3, MDH1, MRPS12, TPX2, DRC2, NR4A3, MRPL28, BMP5, NELFA, SFMBT2, PSMG2, KCTD15, ZBTB21, GALK2, SNTA1, MOB2, KLHL8, GAPVD1, ROBO1, RIOK2, LEAP2, THUMPD2, LOXL3, KIF14, CLASP2, CWC27, WASF1, ADAMTS6, OSTC, DAB1, CCDC138, EVX1, DENND4A, RIOX2, BANP, FGF14, MRPS23, UTP18, NHSL2, GRHL1, PCNP, TFAP2E, ERMP1, SUMO1, ADAMTS1, ZNF414, PRKCI, ATG9A, MLH3, SLC9A6, SRGAP2, PIK3R1, PRIMA1, ATP11C, DRC5, POLE2, GALE, PROSER1, CDC37L1, PSMB4, CRYL1, USP12, RWDD2B, ARHGAP23, LHX1, CCDC92, XRCC3, HGSNAT, MSRB3, TMEM82, USP33, LPAR1, DHRS3, RHCG, XRCC5, WNT6, GIPC2, PYROXD1, SELENOO, BFSP1, ZNF711, SIDT2, ETF1, XPNPEP2, EDIL3, ZDHHC5, ATG2B, ADAM19, TBR1, MAB21L2, PIK3C3, NR3C2, CENPI, NEK7, ATPAF1, DAZAP2, METTL22, RNF150, SNAPIN, GPM6A, MGMT, D2HGDH, NUDCD3, MGAT3, CTNNB1, PATL1, CSRNP3, IFT57, MATN1, MCFD2, SLC35B4, RAD17, ERBB2, TBP, ACSS3, STEAP3, SEMA4D, SUDS3, HOMER2, LHFPL2, ARID4B, RARG, TBX20, NOXRED1, RALGAPB, GGPS1, GSK3B, SRPK2, MAP3K4, KRR1, C2CD2L, AGPAT3, MEMO1, CPEB3, CDC123, DYNLT2B, LMBR1L, SNTB1, CCR7, SF3B5, NMT1, STOML2, TNPO3, TADA3, SIRT4, RPAP3, TBC1D4, ARRDC3, VEGFA, LEMD3, TBX2, KBTBD8, GALNT1, RGS12, ARHGEF26, GPR143, TBC1D5, HSPB7, MAP9, BAG5, IRAK4, DSTYK, CLXN, MRPL46, REEP1, CREBRF, MBOAT2, TNIP1, ZNF462, TMOD1, PLCG1, YARS2, FOXN4, KIF16B, NCAPD2, ALKBH5, P4HB, HECA, OMA1, BACE1, MRPL54, REXO1, FBXL7, UBE2R2, RP2, PPM1B, DDX1, IKBKB, CNNM1, JPH1, EIF2AK4, MLLT10, WBP1L, MRPL43, DHX30, KDM7A, TMEM39A, RDH10, PFN2, GALT, EEF1B2, PAFAH1B1, WBP11, RPL15, ENTPD1, MED13L, MORC2, SBNO1, STYX, MEOX1, METTL21A, CACHD1, RPUSD1, GTF2H5, NMT2, TSPAN3, RNF8, SEC11A, SLC6A14, SERPINH1, SEPTIN5, NR1D2, ZBTB11, BCAP29, GPATCH8, AGPAT4, KANSL3, RCL1, CDYL2, SYNGR3, TMED10, GRK7, FOSL2, FAT1, SREK1, GPR85, LONRF1, SFRP2, HMGCL, PDIA3, MYCBP2, HTR5A, TTLL5, AVL9, ABHD17B, MTO1, RPL4, SCG3, PDIA6, AGT, ATP6V1H, CRIM1, HDDC2, DDX54, LRRTM1, NSRP1, RPS6KL1, ARIH1, UHRF2, S1PR1, POU2AF1, ATP6V0D1, ELOVL7, UBE2A, FKBP11, DMAP1, FLAD1, SERINC4, AGL, RUFY3, PACSIN2, PDX1, E2F4, SPEN, TOB2, HIC1, ZBTB17, MAP3K3, AATF, CATIP, ADAT1, CSPG4, TMCC3, STK39, BNC1, ATP8A1, ANKRD13B, TSPO, LRRC34, DENND2B, LTBP2, INO80, CAB39, MYBPC3, DDA1, ISM1, CCDC112, MVD, SACS, SPATA2, WDR24, ARHGAP21, PI4K2A, ARFGAP1, EXT2, MRC2, CNOT4, ELOVL6, PRKAG1, SMAD7, DNAI7, NUCB2, CBLN4, NUP93, ZNF511, LMOD2, RASL11B, PCGF1, CHST14, UFSP2, ARPC3, EIF4B, PTS, CCDC32, RPL23A, EMC7, FRMD4A, LAMTOR3, STT3A, SV2C, NFIL3, SLC2A12, GSR, PTGR2, SLC17A6, MANF, PICALM, GPR149, DBX1, FGGY, DCAF5, TMTC4, APLF, RAF1, CACNB4, PPFIBP1, LAP3, GGA3, PRELID1, ZBTB39, ZBTB20, TSN, OLIG3, GFER, CERKL, AFG2A, PUS7L, GEM, SLC35B3, METTL13, IRAK1BP1, THOC3, SLC35F4, GRIP1, ARID5B, APEX1, GIGYF2, NRG2, SALL4, SAR1B, MYF5, ZRANB3, GNPTG, YIPF1, CHRAC1, ZSWIM6, NFATC3, UBR3, SLC25A26, SVEP1, RPS23, NUBP1, PHGDH, FKBP3, NEDD4, TIMELESS, RAB12, PCNX4, DAW1, CEP112, DBNL, L2HGDH, GALNT5, ST13, SPAG7, KCTD16, MAFB, LYRM1, NOL6, NUBP2, REL, VPS9D1, CABLES1, PSMD1, SCG5, RTF2, CHAC1, BBS10, GPATCH4, IMMT, TENT5B, ALG1, RPL13A, HYCC1, SLC16A2, TTL, BRF2, VDAC1, BCAT1, MST1, PLPP1, PDCD11, CLEC3A, GMPR, CPSF2, LMNA, CNKSR2, COL4A2, RAB28, RND3, GLT8D1, MTCH2, POU4F1, MRPL35, WDR81, SYVN1, CRTAP, APTX, ARMH3, LIN52, PDZD11, FHIP1A, FECH, RPA2, CERS5, TBCA, GPAT4, PLEK, NDUFV2, POLB, P2RY6, PAK5, EIF2B2, PATL2, FANCF, RPS21, PDLIM3, PTGES3, NAV2, SELENOP, IFT122, CPAMD8, CFAP69, PHAX, RNF111, ACER3, CCBE1, FAM199X, STMND1, TCF12, CCDC78, SETD2, TRIM67, PPP4R2, KHDC4, MBD4, PALS1, TYMS, ZCCHC9, NHLRC2, DDX23, BLTP2, TSEN54, KCNG1, MTMR7, VWF, TMEM258, RIPK1, USP45, WIPI2, EYA4, LIN7A, MLIP, PDSS2, ABLIM1, LUZP1, SEMA3E, CPQ, GET1, PPP4R1, ACOT13, TRIM2, PRKCD, SYDE2, MCF2, MIGA1, MYO5A, ATPAF2, SLC35F3, DLX5, ZNF644, TSR3, IDNK, DYNC1LI2, CDC73, RPN2, SETD4, ECHDC2, CAP2, RRP9, DNAI1, ZFAT, DAPK1, SUCLG1, ORMDL1, PPM1L, ACOT9, RARB, TSPAN18, ACAT1, LDAH, ING5, MRPL18, GALR1, NHSL3, ATP6AP1, CCAR1, SLC31A2, IGF2BP2, GCNT4, DRC3, SOX8, BORCS7, BUB1B, PPL, ALOX5AP, FAM168A, HNRNPH1, SLC1A1, RRAD, ZW10, ZNF148, AK5, WSB2, SSC4D, MEST, MAEA, AMER2, FBXO16, CNOT1, WWP1, ST3GAL3, PABPN1L, RPAP1, PM20D2, VCP, DTWD1, MSH2, TMEM183A, SGMS1, NLK, SYCE3, CFAP43, ZC3H12B, MYO3A, RSPH9, DCK, FSTL1, SNX13, RPS6KC1, FASTKD1, TSKU, STRADA, POP5, MLEC, BMP2K, DLGAP3, KRAS, SMARCE1, MLANA, DUSP1, MEIS2, PITX1, BRMS1L, NSMCE4A, SIRT6, APAF1, TFAP2D, GPR137B, CHRNG, MRS2, MFSD6, DSE, IGFALS, GRM5, TPD52L1, KIT, IGFBP2, CMTM3, YDJC, NAB1, SLC46A1, TTC17, TIRAP, RNF13, UNC79, HRH1, MARS2, LRP2, SOX7, MINDY2, EN2, PIGY, GPN1, POLG2, HOGA1, PHF24, UBAP2L, RBM15, HTR1E, ERI2, AGA, TPGS2, CHST3, NALCN, RECQL, ZFPM1, ING4, PPIB, CEP70, MMS22L, TTK, CBX8, POGLUT2, OSBPL6, SLF1, CAPN15, SS18, DOP1B, INKA2, FMR1, SMARCAL1, EMB, BAIAP2L1, FBXL15, REM1, WNT3A, CHTOP, ANKRA2, CMPK1, ALDH5A1, GTF2A1, SLC35A4, ZNF750, TOGARAM1, ADNP, NONO, TOPBP1, SEPTIN6, DHX40, NSMCE2, SKIDA1, CGNL1, RAD9A, TPRA1, MCM3AP, CHPT1, SETDB1, TRAM1, SYAP1, PBK, NAB2, PRRG4, RRP15, CFAP144, PARD3, ATOSA, ANKS4B, PRKACB, FERMT2, CDHR2, UAP1, FCF1, WDR1, FAM193A, STK11, RELCH, UXS1, HGS, RPS6KA3, FAHD1, TBC1D1, DCAF1, SMPX, SAP30L, ZCRB1, FLRT3, ZBTB7C, PRORP, PDGFRA, PAX9, TMEM86A, NSD3, MGRN1, CCDC122, LMCD1, EHBP1, ADAM10, BBS5, TRMT11, TBPL1, CEP20, HACD1, METTL16, SEMA5B, RELN, LZTS2, PRCP, UBAP1, ARSG, RBM27, ANKRD40, WDR19, NDUFS4, ITGA4, CHEK1, TP53I11, ARHGAP35, SCARF1, ATRIP, SLC43A3, ARHGAP31, JAK1, HACL1, PRIM1, EP400, UTP3, MORN5, ACOT8, RBP4, CBLL1, CCDC178, MARCHF6, CMC2, SELENOF, KIAA1549L, ADCY8, SRSF7, GOLGA4, AKAP9, SOD1, REV1, AAGAB, DNM1, SMAD1, SCUBE3, ANO5, TEKT3, DENND2D, NIP7, CCDC85C, RAB23, CFAP210, ZBTB24, ERCC3, VSIG10, LMBRD2, RASGEF1B, EIF3A, ZFHX4, DENND5A, TIPARP, DLX3, TIMP4, ERO1A, NFIC, SASS6, WDR18, TSLIG3A, ROMO1, GINM1, PDRG1, TATDN1, GRIA2, USP37, KLHL15, RARS1, DHX35, RAB31, PDCD6, ATP6V1C1, NAT10, HOXA3, ADGRL4, LAPTM4A, GATAD2B, DAP3, SLC49A4, GATA2, PWWP2B, GRM2, TUB, SRPX, RPL29, NPHP4, JCAD, TMEM151B, PLEKHA8, NAA40, DRP2, MADD, NCOA2, FAM222B, CNTNAP1, RBP2, LRRC20, DCAF17, PARP3, MIOS, SASH3, LDLRAP1, PHYKPL, TSPAN15, BCL11B, MRGBP, SYNDIG1, SNRPB2, KLF15, NLE1, FFAR4, P4HA3, ATE1, ITGBL1, ERCC8, UBE2F, POLR2H, ALDH1A2, PIPOX, DBN1, DNAJC13, EGR1, EIF5, KMT2D, RHOBTB2, JAM3, LYAR, CELF5, HABP2, SLC38A6, CXCR4, GFI1, MAPK4, SPRY1, MYOM1, DYNC1H1, B4GALT2, HMBOX1, MED1, SMIM20, SSBP2, FRMPD4, ENPP2, CCDC89, PDE7A, CSK, CDA, THOC5, NUP160, FANCI, FAM163A, TIMM17A, UTP6, METTL24, EXOSC1, COMMD10, CDK13, SSRP1, IFT56, SLC25A28, FITM2, BPGM, LDLRAD3, KCNAB1, RPL9, ATP5MF, POMT2, TBCE, MEGF6, SRSF11, ANKRD29, GAD2, RUNX3, PRIMPOL, RPL22L1, RBM47, RGS7BP, DENND10, UNC119B, DIO1, NADK2, CEP126, GLMP, TNR, ASB2, ITGB1BP1, KIF3C, GOT1, TMEM165, TANK, CDK8, UTP11, SUCNR1, NUSAP1, FUT8, DHODH, PDE6D, CUL1, MSL3, NRP2, CDH17, SMPD2, COL11A1, GLYCTK, RC3H1, PSMC2, KCNC4, ACSS1, FREM1, CLYBL, ANKS1A, TRAPPC4, SYTL5, MRPS27, ZDHHC23, NDUFAF2, PEX5L, RETSAT, SLC24A4, FEZ1, PLEKHM1, PTGFR, SPRTN, ACVR2A, LURAP1L, ARFGAP3, RPS27A, PRKCA, SRPRA, LIPC, SLC35D4, CXXC5, CCN2, WTAP, RNF25, VAX1, SLC75A1, EPG5, RGS9BP, HEATR6, TSPAN12, RALGPS2, MOK, NHLRC1, LYRM7, CPED1, DLX1, NMD3, TACR2, BMP4, TLK2, AK4, MNT, MRPS6, FMNL2, UPP2, MYRF, HTR2A, RPAP2, SMPDL3B, UQCC5, GSE1, ANKRD50, DEPDC5, SLX4, PHKA2, KSR1, METAP1, KRTCAP2, TMEM119, TEX264, LARS2, ACVR1C, PAPPA2, CEP95, C1D, GDF9, DNAH12, TRIP12, ICE1, EIF2S1, PGAP1, SS18L2, DAAM1, FZD6, PCMT1, ATG101, MOSPD2, PCDH20, BCLAF3, AK1, HMGXB3, HNRNPU, MCCC2, TCF7L2, SGTB, DRC10, DOCK8, CCDC146, IP6K1, TMEM255A, SDR42E1, RBX1, ELMOD3, MAN1B1, MYF6, RASAL1, BCL9, SMURF1, SLC29A1, USF3, SPTY2D1, NUF2, PI4K2B, OBSL1, CAST, COL4A1, DCSTAMP, PJVK, OGT, PLEKHM2, FGFR1OP2, PLCXD3, WASHC4, RASGRP1, SRPK1, PDPK1, ACBD5, XPNPEP3, SAMD7, PDE3B, ING1, MED12, LIAS, SAMD13, KCNQ3, TRA2B, PTPN4, NFIB, RHBDF2, ANGPTL2, KCNJ15, POLK, ARL2BP, ALAS1, NIN, ZNF518A, PLK2, RPS16, SCAMP1, KL, POLR2C, RNF20, NR0B2, HSPA13, GK5, ITPKB, SEC22C, MCM6, UBA5, GXYLT2, RAB27A, GAMT, PMM1, SARAF, TMEM208, CASS4, TAGLN, SPATA7, AFAP1L1, JPT1, RUVBL2, IFT80, KCNC1, ABLIM3, ZNHIT6, TEX30, MCM4, TMEM41A, HNF1B, AKAP10, PROS1, C8B, CIDEC, SRP72, FCSK, COL8A2, ITPRIP, DCPS, COPS2, SYN2, SLC35H1, ACOD1, PSMD3, KCNJ5, ATP13A2, POLE, TRAFD1, PGP, AFMID, CILK1, ABRAXAS2, TXNL4A, EXO1, AMT, PLXND1, PLA1A, NR1H4, CDKAL1, EIF4E2, USP16, MITD1, WDR54, SHC1, DNAL4, ABCB10, ELAC1, TCF7, TMEM125, HMBS, STEAP2, INSIG1, CMTM4, GMNN, FPGT, M6PR, LAMTOR1, EVPL, SHQ1, PIK3R5, TRMT5, GLDC, FNTA, TRIP11, NAF1, ASPA, UBTF, MIMS1, AFG2B, HAL, SH3BP2, MFAP1, STMN4, S1PR4, COPS5, CBFA2T2, GPR156, MRPL40, SIAE, ST14, DCAF12, VTI1A, SNX3, LRRC43, EME1, MAP10, KIAA0232, VIRMA, SLC35E1, CALN1, PRRC1, SLITRK3, METRN, CPN1, MRPL12, NPM3, RNPC3, ARHGEF12, DDB2, HPS6, MYEF2, GPD1, CPA6, PCDH9, CASR, CHST1, MRPL45, SCAPER, ZBTB44, GOT2, YKT6, RB1CC1, NRF1, LSM12, FRMD5, SLC4A1AP, RNF217, SLC35D3, PPP1R26, PELO, CASP8AP2, NOS1, WDR37, SCEL, TMEM192, GINS2, NOL12, LIN54, CBL, VAMP3, MMUT, NRSN1, FILIP1L, CHAF1B, MYO3B, ZNF142, GMPPA, YAP1, INTS14, LRRTM2, HP1BP3, SPOUT1, MFSD11, ANKZF1, URB2, ZCCHC2, NFE2L1, HSPA4L, TMEM72, FST, ADAMTS14, FGF5, TENT2, HBS1L, CRACD, TGFBR3, SFXN2, EDNRA, ANKRD16, GNS, CTR9, MORN4, PLEKHG7, KIZ, NFYA, METTL5, IPO7, LHX6, UBE2H, RPRD1A, CFAP20, DTD1, ITFG1, VLDLR, TESK1, LRRC1, USP1, NEIL1, SEC24A, STK11IP, STARD9, RNF19B, SMYD5, CTNND1, KCNJ11, TMEM209, PDLIM4, SLC16A5, RGS11, STX19, SLC25A4, TMEM115, RAB20, POLD3, PMP22, CDC20, PTK7, POPDC2, DNPEP, PLEKHH1, G6PC3, OTC, NEIL3, RPS11, SPRED1, HADHB, PPTC7, SLC35B1, COMMD2, INTU, MAU2, PRDM13, SRF, CBY1, ARL14, NDFIP1, PSMC3, REP15, FAM177A1, SLC4A10, FSIP1, GABPA, RHO, TEX36, CSPP1, SRXN1, ATP9A, WDR43, ABHD3, MTHFD1, FBXO34, USP30, EXTL3, SOCS7, RFT1, EIF6, DDX4, ADGRA2, FBXO40, EXOC4, ZBTB47, ZFYVE9, PDE6C, SNAI2, CEPT1, NMNAT2, ERAL1, B4GALT4, RERG, OAT, UBE2W, ARHGAP45, VAPA, ABCB11, CENPT, RHBDL3, SPATA17, ANKH, SNCB, CIAPIN1, LRRFIP2, IPO5, NOP58, OLFM3, RELT, WNT1, CCDC73, YTHDF3, USP44, IQCK, KMT5B, ERO1B, MPHOSPH8, AZIN1, CDKL5, VSTM5, SACK1B, ATP6V0E1, BRD9, SDAD1, OAF, TXNDC15, TCFL5, EZH2, FARP2, ICE2, STBD1, DYNC1I1, VSX2, KLHL29, PTPMT1, RPL37A, CDC37, MPG, DDX41, LPAR3, SEC61G, KCNE4, KMT2E, SH3KBP1, RAD52, DCAKD, CASZ1, TRIM8, HAT1, DNAJC21, ZNF593, CHST10, MYSM1, PSMC5, TYK2, ZNF280D, CTNNA1, SMIM18, PITX2, PUM2, SYTL3, CNNM2, MELK, MON2, GTF2H1, BPNT2, RSPH3, GIT1, CCDC25, PXK, PPEF1, LACTBL1, SSU72, PRPF38B, LETM2, BLTP3B, VPS26B, GRIN2B, WNT11, CBX3, SVOP, TMEM170B, RELL1, STK16, TMEM9B, CDT1, AQR, CCDC88A, BDP1, WLS, PLD1, ECHDC1, ADAMTS8, APPL2, EHHADH, CCDC137, GSS, ST18, ACP6, RAB30, PDS5B, SPAG5, DRAM2, IGSF11, DNAJB13, CLDN20, DISP2, SLC16A10, MED21, TDO2, AFF4, PPP2R5C, MED19, TRAPPC13, TMEM161B, TALDO1, GNPAT, RHBDF1, CLIP1, RPL11, DDX5, IFFO2, DOCK7, STK38L, ATRNL1, MRPS31, TLR5, NXPE3, MTA3, F13A1, DNAJB5, ARV1, SNRPA, ASB1, ZNF335, ATG13, BRINP1, FIGNL1, MAP2K7, LSM10, TPH1, RIPOR2, LHFPL5, DMRT2, CASC3, UNC93B1, RPL24, NOP56, CTSO, DDX42, RTTN, CCT7, PORCN, PFKFB2, ETV1, GRWD1, PHYHIPL, MYT1L, KIF15, TERF1, BAHD1, COG6, JARID2, PDYN, THNSL2, MTMR9, POLD2, FBXL3, CASD1, TGM2, MFAP3L, RNF144A, PPID, DENND2C, KLF4, CEP192, SRGAP3, MNAT1, FXR1, ACSBG1, GJA1, BRICD5, ACAA2, TRIL, TAF13, GOLM1, RC3H2, TMEM220, CDH20, ESS2, DNAJA2, DTWD2, ATP7A, IGSF10, DMAC2L, PDCD6IP, KIF20A, KCTD14, BCL7B, SLC25A34, RPL14, SAP130, GFRA1, GALNS, NUP205, CEP120, POFUT4, HYLS1, SLTM, BMP6, NSA2, TXNDC11, B9D1, TSPAN7, NIM1K, TRIM23, CCN5, LMO4, CIAO2B, ADIPOR1, CORO2B, EIF3L, SEMA3G, RMP64, SLC35E4, RSAD1, TEX10, TSTD2, NFS1, RANBP10, UROS, NSG2, TKT, ATP5PO, PPIL1, WBP2NL, TMEM35A, ANO3, NAGLU, WDFY3, RPRD2, EBNA1BP2, LAS1L, UBR1, SLC25A3, MBLAC2, AP1AR, RUBCN, SUZ12, SLC16A4, RBM19, KLF12, URM1, IGHMBP2, BNIP2, TWSG1, THUMPD1, ZBBX, BAZ2A, SYNDIG1L, TMEM94, GID4, FYN, MIB1, BLTP3A, PTK2, RPL8, GJD2, GSX2, DYM, VIM, KMT2C, IKZF1, DLD, TAF3, ERICH3, HPS5, COMP, UGGT2, HOXD12, AP2M1, MIS18BP1, ATXN1L, F2R, RIPK4, PLCB4, AKAP1, TP53RK, ECI1, SPDEF, ATG10, PPIL3, ISCA1, ANAPC5, ARHGAP11A, DGKB, MSH6, COPS4, LZTFL1, AFAP1L2, DIMT1, CRPPA, RNF19A, PCNA, HYPK, FBXL13, BMPR1B, GRTP1, MOV10L1, PTPRQ, PDZK1, BLCAP, SDR39U1, DGAT2, CDCP2, VPS4B, TMEM8B, FAM20A, CCDC127, SKAP2, FAM167A, IFT52, ERCC4, TAF4, ADPRM, NRN1, KARS1, ABI2, AARS1, SNIP1, CPE, KDSR, CCN1, TSLIG3B, LRRC23, SETD6, GPATCH2L, POU2F3, DOCK4, ETS1, TMEM38B, MTFR1L, DDOST, TWNK, AASDH, PHF6, GREB1L, DERA, MIER1, WNT9A, CDCP1, UBTD1, SIX1, CRH, GAB1, PLPP2, CLRN3, PIGC, PSME4, FYTTD1, SLC12A8, GAA, IFT140, FBH1, ZBTB18, MYO6, PSMD13, SNX8, CACNG1, GOPC, AUP1, PKNOX1, MAML2, BIN3, NFYC, COP1, POMK, LRRC30, TMBIM6, CLOCK, AKR1A1, GART, TAMM41, CDC7, ABCA12, CNR1, CEMIP2, HDC, MCM9, BBS2, DTHD1, DHRS7C, LRIT1, LYPLA2, RBM33, RFESD, GRAMD4, ALG3, GATD1, TOM1L2, EI24, MYLIP, ZNF367, NPY2R, HELZ, SMYD2, ACSF3, VMA12, SOST, NKAPD1, B3GNT5, KLHDC8A, RETREG2, CFDP1, DCAF13, SIK2, MYO5C, FOXN2, CGRRF1, TMED2, PSMA1, SLC19A1, ASH1L, USP5, KCNH8, NAPEPLD, MPP4, MGLL, HDAC3, SLC7A14, HTR1F, CRYBA2, CLCN2, FIP1L1, MRPL53, USP40, RASSF2, ATP5PF, SNAPC1, VGLL3, CUL4A, CUTC, FBXO32, SLC50A1, FOXRED1, STRAP, RSPRY1, CDCA8, TMEM81, ATP23, GCM2, RXYLT1, CRISPLD2, CS, UST, TRPC1, ARMH4, FBXO21, NIPA1, TIPE3, ATXN1, MAP4K3, FBXO47, GSDME, SLC9A1, DIAPH2, MLXIP, THAP4, APIP, TMX3, IVD, MEOX2, EIF4G3, FOXA2, P4HA1, STXBP5, TFAP2A, METTL25, SH3D19, CCNY, AMPD1, DCUN1D3, DNAH5, KNL1, RPS2, PLEKHG1, ZBTB49, VPS26A, TSTD3P, MAP3K13, ARCN1, BCL6, DENND4C, NKRF, RUNDC1, DSCC1, GMDS, CBFA2T3, MSH4, NANP, HAND2, TPP1, HTR6, MOCOS, H6PD, C9, SBF2, E2F3, SLK, LTA4H, GALNT15, DNAJC12, ELK3, INTS9, ST6GALNAC6, KIF2A, ALDH8A1, RCOR3, SEC31A, S100Z, ZBTB10, AFG1L, JAGN1, MON1A, DPH1, RRAGC, CFAP300, LANCL1, ANAPC15, KDM6A, SOCS6, GINS3, THOC1, CCDC12, DYNLT3, HSD17B3, PLEKHM3, COMMD3, ACADM, GUCY1A2
